Gene lists read by software from the paper's tables and supplementary files (Rummagene). Names were converted to human gene symbols, whatever the organism studied; row order is not kept.

Genes (6): MMP13 MMP3 MMP9 CD68 MMP2 MMP12
Column: v1.xml-Table_1-Unnamed_0

Paper: PMC3235922
